Gene lists read by software from the paper's tables and supplementary files (Rummagene). Names were converted to human gene symbols, whatever the organism studied; row order is not kept.

Genes (13): BANK1 TSHZ3 ASAP1 RNASEH2B TENM4 RAPGEF5 NELFE MGAT5B SMIM30 IL15 SLC1A3 PFDN4 ATP2B2
Column: 41398_2021_1308_MOESM1_ESM.docx-3-Nearest
Caption: child and adolescent brain, and cognitive development and understanding factors that influence development from 2**1**  Supplementary information

Paper: PMC7997961
